Paper: PMC11145821
Gene lists read by software from the paper's tables and supplementary files (Rummagene). Names were converted to human gene symbols, whatever the organism studied; row order is not kept.

Column: 12874_2024_2254_MOESM1_ESM.docx-8-Gene
Genes (10): BABAM2, WHRN, LILRA2, HOPX, LIM2, NMUR1, CCL18, EXOC2, CNP, FOXO3
